Paper: PMC13550166
Gene lists read by software from the paper's tables and supplementary files (Rummagene). Names were converted to human gene symbols, whatever the organism studied; row order is not kept.

Column: v1.xml-Table_2-Down-regulated_gastric_identity
Genes (15): ADIRF, ALDOB, ANPEP, FABP1, FABP2, IL32, KRT20, PCK1, PRAP1, RBP2, REG4, TFF3, TM4SF20, TMPRSS15, ZG16

Column: v1.xml-Table_2-Unnamed_4
Genes (15): DEFB1, FOS, GKN1, GKN2, LYZ, MSMB, MT1G, MT1X, MUC5AC, PGC, PSAPL1, PSCA, S100P, SOSTDC1, TFF2
